Paper: PMC11006369
Gene lists read by software from the paper's tables and supplementary files (Rummagene). Names were converted to human gene symbols, whatever the organism studied; row order is not kept.

Column: develop-151-201621-s1.pdf-21-Amplicon
Genes (13): HMBS, PAX6, HAND1, MSGN1, ISL1, NKX2-5, FOXA2, SOX17, OTX2, SOX1, FOXA1, CDX2, TBX6

Column: develop-151-201621-s1.pdf-22-Target
Genes (10): TBXT, TBX6, SOX17, SOX2, PAX6, SOX1, NANOG, YAP1, CDX2, HAND1
